Paper: PMC13627621
Gene lists read by software from the paper's tables and supplementary files (Rummagene). Names were converted to human gene symbols, whatever the organism studied; row order is not kept.

Column: v1.xml-Table_5-Gene
Genes (15): LATS1, CA13, TRPV2, MRPL3, CTNNB1, LRRK2, TNR, LRRCC1, COQ9, STIP1, FEZ2, ARPC5L, LIN7B, RANBP6, RSPH4A

Column: v1.xml-Table_7-Gene
Genes (9): RPL5, LRRK2, PPP1CB, PROS1, CDC20, ST3GAL3, PPP1CC, RAB8A, TNR

Column: 44192_2026_540_MOESM1_ESM.docx-2-Gene
Genes (30): RAB8A, RPS20, MAPKAPK3, PFKM, COX5A, RPL8, RPL4, CARNS1, IGFBP7, C4A, RFC2, HLA-DMB, HLA-DMA, PPP3R1, HSPA5, COX8A, SARM1, PPP1CB, RPL23A, ACSBG1, VTN, RPS18, PROS1, NDUFA7, TREM1, GNB2, CDC20, CDC26, MAPK1, OLR1

Column: 44192_2026_540_MOESM1_ESM.docx-3-Top_gene
Genes (24): POLR2D, CDC20, TPH1, ADRB2, MAPKAPK3, QDPR, RPL23A, ALOX5AP, DRD3, GNG12, PPP1CB, ACTN2, SYT4, COX8A, PNMT, NDUFA7, HSP90AA1, RPS18, PROS1, IDH3A, HTR3B, HLA-DMA, ATP5F1B, SLC22A3

Column: 44192_2026_540_MOESM1_ESM.docx-6-Gene
Genes (30): TNR, GRIK2, MAP1A, CDC20, ADORA2A, NOP10, RPL11, ATP5F1B, PPP3R1, ADRB1, RAB5A, PGAM1, GNG3, RFC4, RPL5, RPL4, PRKACA, PPP1CB, LRRK2, SARM1, CR1, ITPR2, CDC26, SLC14A1, PNMT, EP300, PHC2, PPP6C, DSCC1, PPP1CC

Column: 44192_2026_540_MOESM1_ESM.docx-7-Top_gene
Genes (25): ACTA2, ITPR2, PAQR6, DKK1, HTR2B, TUBA4A, PPP6C, PDE4B, COX7A2L, GNAL, COL16A1, LRRK2, PNMT, KDM6B, FCN2, CS, HLA-DRA, HSPA1L, SORCS3, NDUFA12, ATP5F1B, DRD2, ADRB1, RPL5, CD53

Column: 44192_2026_540_MOESM1_ESM.docx-12-Gene
Genes (18): STIP1, LRRCC1, RAET1G, INSYN2A, RAET1E, FEZ2, SCFD1, CA13, LATS1, RSPH4A, YARS1, LIN7B, RFLNA, CTNNB1, TNR, TRPV2, COQ9, MRPL3

Column: 44192_2026_540_MOESM1_ESM.docx-13-Early-specific
Genes (9): LATS1, CTNNB1, RAET1E, STIP1, MSL1, TRPV2, MNMIP1, RAET1G, LIN7B

Column: 44192_2026_540_MOESM1_ESM.docx-13-Late-specific
Genes (9): INSYN2A, IFI16, RANBP6, TYW1B, ARPC5L, RSPH4A, CA13, NEK4, TNR

Column: 44192_2026_540_MOESM1_ESM.docx-14-Gene
Genes (27): NKX2-2, CCDC24, RBL2, UBE2D3, MPL, PTPMT1, DEPDC5, SRP19, HPR, KIAA0825, MPHOSPH9, ARTN, ELOVL1, LSM8, BLOC1S2, TIE1, ZDHHC5, CISD2, TMEM161B, DRC4, TXNL4B, CCDC171, CDC20, RNF123, ST3GAL3, DIS3L, ABCB9
